Paper: PMC12869252 (part 9 of 12)
Gene lists read by software from the paper's tables and supplementary files (Rummagene). Names were converted to human gene symbols, whatever the organism studied; row order is not kept.

Column: mmc1.xlsx-ST8-Unnamed_716
Genes (34): LPCAT2 CDH5 PGD RECK ISLR2 AOC3 LAP3 EFNA1 GORASP2 CD55 AKT3 COCH SMAD5 PAG1 GUSB CD93 ACAA1 SYAP1 PLAUR ERI1 TYRO3 INPP5D MMP9 NBN FOLR2 LCN2 CEACAM1 FCGR2A NOTCH3 EDA2R NFASC TINAGL1 CFP AP2B1

Column: mmc1.xlsx-ST8-Unnamed_717
Genes (33): LBR IL6R LRCH4 CHRDL1 NUMB PILRA GFRA1 LCP1 RBKS NEDD9 COL6A3 RP2 SKAP1 STX4 LDLR FCGR2A IL18R1 PPCDC TRIM24 C1GALT1C1 TGFA ACE2 IL1R2 CACNB3 TNFAIP2 CFB ENTPD5 CD28 DPP10 CTSC LRRC25 FAS NACC1

Column: mmc1.xlsx-ST8-Unnamed_718
Genes (33): TXNDC5 TNFRSF10C S100A11 NRP2 GIPC2 GLB1 LAG3 SLAMF8 CNTN3 SMAD1 CLIC5 CDH3 TNFRSF4 THBD ACP6 SNED1 SEMA6C VSNL1 TCN2 ILKAP VSIG10 SNCG CD276 PGF RP2 COL15A1 ICAM2 RBFOX3 CPA2 GGH PAG1 EHBP1 THY1

Column: mmc1.xlsx-ST8-Unnamed_719
Genes (34): ANG MAD1L1 FAM20A TREH AIF1 DPP10 SERPINB8 PRRT3 LRFN2 HCLS1 DNMBP CSF1R PQBP1 ACP6 TPK1 THBS4 CYB5R2 ITGB2 CLEC10A RELT CSF1 DGCR6 SEZ6 SERPINA5 DNER COMMD1 LGMN ABL1 GPNMB BOC LGALS9 JAM2 CPA1 GORASP2

Column: mmc1.xlsx-ST8-Unnamed_720
Genes (34): GBP1 ALDH1A1 ICAM2 GORASP2 DRC8 IL16 ULBP2 CPM BCHE CNDP1 SLITRK1 ERBB2 RNASE4 KCTD5 ADAMTS4 HGF TFPI FABP6 IL18 TIPE2 BMP6 STX4 DAAM1 EDN1 ITGAM PDIA4 FARSA CTSC CPVL PON2 TK1 NAGK LRPAP1 NEO1

Column: mmc1.xlsx-ST8-Unnamed_721
Genes (34): GLB1 IL17RA AIF1 FUOM CFP EPHA4 SSC5D CD72 GIGYF2 CFH DPEP2 STX4 SEZ6L2 COL5A1 GBA1 IFT20 PTPRC SERPINA1 NCS1 CSF3R SEZ6 EEF1D ST6GAL1 SLC39A5 BCL2L11 GNPDA2 TNFSF10 APOA1 NIT2 SMOC2 MYBPC1 TLR4 CREG1 SCARA5

Column: mmc1.xlsx-ST8-Unnamed_722
Genes (32): SERPINF2 OXCT1 PECR LBR KYNU TIPE2 NFYA NBN CD276 FABP4 SORD SMAD2 TNF NOTCH1 BCL2L11 ERMAP CSPG4 EFNA4 TNFRSF21 DTYMK PTPRN2 LILRA5 LAIR1 PRRT3 ING1 FKBP4 C1QTNF1 GLIPR1 PLXDC2 IL1R2 APBB1IP XRCC4

Column: mmc1.xlsx-ST8-Unnamed_723
Genes (32): DXO ADAM22 RNASEH2A PTPRB PIGR PPCDC NOTCH1 LBR ARSB CRHBP COMMD1 SEMA3G THBD SEL1L PSRC1 DSC2 AMOT KHK PDGFB TRIAP1 ACP5 HSPG2 LPCAT2 MB LAP3 ROBO1 MAN2B2 RGMB PHLDB1 CD40 SIGLEC1 SPOCK1

Column: mmc1.xlsx-ST8-Unnamed_724
Genes (33): TNFRSF12A CD6 ARL2BP TNFRSF9 RBP7 C2CD2L LILRB1 CTSC NT5E TNR CLMP PPP1R14A C7 RBKS SPINT1 XG CPQ SLITRK2 EFHD1 HIP1R UBE2L6 GM2A CD48 CRIP2 DTX3 CDH1 TPR VTI1A DGKA VSTM1 SH3GLB2 CTHRC1 ACOX1

Column: mmc1.xlsx-ST8-Unnamed_725
Genes (30): CD302 ENTPD5 DGKA CEACAM19 BAG4 SELPLG ERBB3 CELSR2 LRFN2 DPT FLT4 PCDH9 FLT3LG LMOD1 CPVL SPESP1 FABP3 DNAJB14 CLEC7A GLB1 POMC LUZP2 MAP2K1 CTSH AAMDC COCH EPHB4 RNF41 CD244 INHBB

Column: mmc1.xlsx-ST8-Unnamed_726
Genes (31): GIGYF2 IFT20 ITGBL1 CLGN ERBB2 ENTPD5 EPS8L2 GCHFR KLRK1 PRRT3 PGLYRP2 IGSF3 ACYP1 RRM2B DCN C5 FGF23 SEMA3F ERI1 SWAP70 C1RL TNFRSF6B FGFBP2 LAG3 RCC1 PDIA4 STC1 LEO1 CD58 ECE1 THBS2

Column: mmc1.xlsx-ST8-Unnamed_727
Genes (31): PTGR1 TAX1BP1 TK1 PODXL F2R NOTCH2 SMAD2 CD300A A1BG UNC5D SUSD2 BOC CSF1R ITGA2 CD163 ATOX1 SNAP25 ADAMTS4 NBN TNFRSF19 EFNA1 PDGFRB PTPRB WNT9A TXNDC5 TPSAB1 LRIG1 ERP44 XRCC4 DRAXIN FKBPL

Column: mmc1.xlsx-ST8-Unnamed_728
Genes (33): FAM13A DNMBP DKK1 FGFR4 PPCDC CES3 UNC5D PTPRM IL15RA LBP CEP85 FAM3C CYB5R2 NUCB2 KCTD5 LPCAT2 L1CAM NOS1 EPHA4 SUOX CD55 COL6A3 KRT19 CHCHD10 LAMA4 DDAH1 RALY WWP2 HHEX TFPI MYL11 MYBPC1 XIAP

Column: mmc1.xlsx-ST8-Unnamed_729
Genes (32): ALCAM AHNAK2 AXL EGFR TNFAIP2 SMAD1 DXO VASN LPCAT2 GBP1 PGF PAG1 DLL1 LATS1 CEBPA NIT2 DNAJB14 TNR BCAT1 HAVCR2 CUZD1 NCAM1 COL3A1 ORM1 MERTK IMPACT CD79B NFYA DTX3 SUSD4 MMP3 TNFSF13

Column: mmc1.xlsx-ST8-Unnamed_730
Genes (32): COL5A1 PSRC1 ANPEP PRKAB1 TNR SMOC1 CFP ASS1 RECK DNER VIT BAIAP2 LZTFL1 FAM20A BRSK2 DPP10 THY1 SFRP1 SFRP4 ARL2BP CCL22 DGKA HEG1 VEGFC IGF1R CD80 KRT19 NOTCH3 ESYT2 DTYMK KLK14 MIA

Column: mmc1.xlsx-ST8-Unnamed_731
Genes (32): CD74 BOC BCHE BCL2L11 GALNT7 PI16 MEGF9 ECHDC3 DPP4 LRRC25 TNFRSF10A NIT1 IL1R2 NPTXR ENTPD5 LATS1 PZP SH3BP1 CD93 DGKA IL18 SAFB2 SEMA3F CLEC4A ATXN2L CPVL SIGLEC10 MIA TP53 TFPI TOP2B HYAL1

Column: mmc1.xlsx-ST8-Unnamed_732
Genes (33): FGFBP3 GFRA1 TNF CD99L2 THBD LBR ENTPD5 ARSB CLEC5A UBE2L6 PRAP1 SNCG POMC TOR1AIP1 TOP2B GIGYF2 KRT5 MYBPC1 SNED1 PLXDC2 PILRA EGFR AGRN ACY3 APBB1IP CNTN2 ACE NFASC GGCT RCOR1 FUOM PDGFRB SPON2

Column: mmc1.xlsx-ST8-Unnamed_733
Genes (32): SMAD2 SETMAR CPQ ABCA2 GPKOW SEMA3G TXNDC9 WARS1 NADK GGT5 CFI LILRB1 RCC1 NPTX1 SEMA4D COLEC12 CX3CL1 PDGFRB NFYA CD14 FBLN2 CFP RALY PLXDC2 GGCT CLEC14A ANXA2 SLMAP SEMA6C NUMB MAP2K1 PAMR1

Column: mmc1.xlsx-ST8-Unnamed_734
Genes (31): MB STAM KLK6 GFAP SUSD4 TRIAP1 STX8 MATN2 ROR1 NOTCH1 RNASE6 IL1R2 CCND2 SLAMF8 BECN1 CXCL10 MAN2B2 COL15A1 SEMA3G RALY CLEC10A ANGPTL1 TNFRSF9 PRCP TAX1BP1 FAM171B ECM1 TNFRSF4 PSRC1 TPR AP3B1

Column: mmc1.xlsx-ST8-Unnamed_735
Genes (32): LRRC59 JAM2 DMD SUSD4 VTI1A CLTA WWP2 FLT3LG CPA1 TNFRSF11B GHR SUSD2 CHRDL1 INHBB C19orf12 FMNL1 IFNGR2 CTHRC1 SPINK2 ASS1 CD244 VPS37A CLEC11A TPR AAMDC NRCAM SLITRK2 TPK1 SIGLEC8 ITGAM RELT ACOX1

Column: mmc1.xlsx-ST8-Unnamed_736
Genes (31): BECN1 S100A13 PTGR1 CXCL9 CEBPA COCH PRSS22 ULBP2 FAS FGFR4 PTPRZ1 GALNT2 ITGBL1 ECE1 AAMDC ANGPTL7 OGFR CPXM2 FMNL1 LUZP2 ERBB2 LRP11 ENTPD6 IL17RA NCAM1 ARB2A BOC RGMB CHAD AIF1L FAP

Column: mmc1.xlsx-ST8-Unnamed_737
Genes (30): SELE C5 RAB10 RNASE6 IL32 MYBPC1 LRRC59 DKK1 DNAJB14 LYVE1 F2R ACVRL1 CD163 CDON PRKAB1 TP53I3 OSMR HMGCL GIMAP8 TCOF1 IL17RA EFNA4 LTBP2 FGFBP2 ECE1 ANGPTL2 SELPLG PRKAR2A CPB1 KLRK1

Column: mmc1.xlsx-ST8-Unnamed_738
Genes (31): CD27 LSP1 F2R SCRG1 HTRA2 SERPINA5 HEG1 ISLR2 CEACAM1 LAP3 FKBPL HGF KIAA0319 CD72 MVK PKD1 TNFRSF6B RBKS RASSF2 NFYA SATB1 SNAP25 PTPRB CCL20 COL6A3 VEGFC PDGFC NCAM1 CTRB1 ITGA2 ITPR1

Column: mmc1.xlsx-ST8-Unnamed_739
Genes (31): GLIPR1 STAT2 TP53 GGH FST RBKS JAM2 PGF SNX15 IL34 VEGFC CTSS CC2D1A SGSH NOS1 CNTN3 KRT19 NACC1 NGF KDR MEGF10 PRKAB1 CD5 ECHDC3 SCG3 DTX3 PSRC1 STX8 CSF1R MEGF9 PLAT

Column: mmc1.xlsx-ST8-Unnamed_740
Genes (31): SERPINE1 CC2D1A SUOX CNTN2 ANXA1 SPTLC1 ROBO1 PAG1 EDN1 NXPH3 ERBB2 CXADR GGT1 ASPN PLA2G7 ERBB3 FAM20A LATS1 COL3A1 ECHDC3 TLR4 TPPP3 SUSD2 CFH L3HYPDH CD79B ITGB2 GGH CHAD KRT5 ACE

Column: mmc1.xlsx-ST8-Unnamed_741
Genes (31): NOTCH3 CD80 NFKB1 CDH1 INPP5D PDIA4 SMAD5 ATRN TNFSF13 SCARA5 EPHA4 PRELP ECM1 AOC3 SMOC2 STX8 ENPP2 PCDH1 VSIG4 XRCC4 SELP BAIAP2 CD8A FOXJ3 ANXA2 MVK C1QTNF1 DPP10 GBP1 TFPI BECN1

Column: mmc1.xlsx-ST8-Unnamed_742
Genes (30): KRT5 CDH15 SEMA3F CD34 CLEC4A TCTN3 C3 GGCT OTUD6B PLXNB3 LRRC59 DDR1 APBB1IP NGF NEDD9 DMD TADA3 SERPINF2 CES3 CLEC11A TF PROS1 TLR4 KLK10 CNTNAP2 FNDC1 ICAM2 IL16 THBD CHAD

Column: mmc1.xlsx-ST8-Unnamed_743
Genes (31): CA4 SFRP4 FGFBP3 ACY3 PRKRA LILRB1 GIMAP7 NCAM1 SSC5D IGSF3 CELSR2 MSR1 SEMA4D PLXDC1 GFRA2 DXO HSPG2 CPXM2 MYL3 PODXL GIMAP8 TP53I3 TRIM24 SEZ6 A1BG HPGDS ASGR1 FBP1 GALNT2 NUMB MANSC1

Column: mmc1.xlsx-ST8-Unnamed_744
Genes (31): FGFR4 SCAMP3 SLURP1 MVK PLXDC2 CX3CL1 KRT18 LY96 FSTL3 PRKAB1 ECM1 STC2 BCL2L11 PSIP1 PCOLCE CCDC134 MYL3 DLL1 AREG CPA1 BTD PILRA IL32 CDA INHBB BCL2 CLMP FABP4 IL3RA PAMR1 INPP5D

Column: mmc1.xlsx-ST8-Unnamed_745
Genes (30): DPT ITPR1 DTX3 SERPINA1 ACP5 ITGBL1 NGF PARP1 FABP6 DMD LBR SMOC1 DNAJB1 ORM1 BAMBI SPINT1 TPR CD27 C1RL ARL2BP CDC26 LGALS8 L1CAM LCAT IDUA RASSF2 FAM171B TNFRSF4 CNTN2 SYT1

Column: mmc1.xlsx-ST8-Unnamed_746
Genes (31): CFI VSIG10 PRKRA AAMDC CCDC80 WFDC2 SERPINA3 GM2A SGSH SCG3 PDGFRA CD163 DCTPP1 NPTX1 FMNL1 DNPEP LRRFIP1 FLT4 PALM DYNLT3 TMPRSS11D HEG1 CFHR2 TFRC NFKBIE TPK1 TRIAP1 ENOX2 ERBB2 CLEC7A IFNGR2

Column: mmc1.xlsx-ST8-Unnamed_747
Genes (31): TNXB PTPRZ1 PRTN3 POMC SCARA5 SERPINE1 ENOX2 ANXA1 VTI1A BTN3A2 HSPA2 EHBP1 CD248 ING1 CD55 ECE1 SPTLC1 PLAUR FBP1 MEGF9 PTN TP53I3 ERI1 ANGPTL2 GIMAP8 ERBB3 ICAM1 DYNLT1 SDC1 PDZK1 AHNAK2

Column: mmc1.xlsx-ST8-Unnamed_748
Genes (31): INPP5D NAGK PLAT ADAM9 DPP4 RCC1 LUZP2 SERPINB6 MVK CD99L2 NHLRC3 SMAD5 PRUNE2 HCLS1 AXL PROS1 DSCAM LMOD1 CD300LG STX8 RAPGEF2 MATN2 TEK F2R LAP3 CD8A LTBP2 POMC LAMB1 USP28 BCL2

Column: mmc1.xlsx-ST8-Unnamed_749
Genes (30): PHYKPL CHRDL1 CD14 CHAD KIAA0319 CNTNAP2 MIA BCAM RBKS NXPH1 A1BG ALCAM NEDD9 ALDH5A1 FSTL3 CD72 SCGN RASSF2 PRSS53 KLRK1 MMP7 MMP9 AMIGO2 VEGFC NIT2 STC1 CFI PLAT TAX1BP1 NGF

Column: mmc1.xlsx-ST8-Unnamed_750
Genes (30): SMNDC1 NPTXR SCARF2 USP25 VSIG10 GLIPR1 NRCAM IL3RA SNAP25 PSIP1 AIF1 GFRA1 GIMAP8 MEGF10 WWP2 ADM AMOTL2 LAMA4 SGSH FCGR2B GDF15 SFRP4 ADAMTSL4 PRKRA ECHDC3 CC2D1A PLA2G7 VNN2 THY1 LRP11

Column: mmc1.xlsx-ST8-Unnamed_751
Genes (30): PKD2 CYB5R2 ANGPTL2 NXPH3 LGALS8 ABL1 IGFBP3 ADAM22 DSCAM NPPC EFNA4 ANXA1 BID FETUB CRIM1 APOM APOBR FOXJ3 CLSTN2 WFDC1 MVK CEBPA C3 COL15A1 SERPINA1 PTK7 CLIC5 AP1G2 LMNB2 SERPINA5

Column: mmc1.xlsx-ST8-Unnamed_752
Genes (30): DNAJB6 RELT ARSB FBP1 CD300LG GNLY TIPE2 LRRFIP1 PDIA4 MAPK9 INPP5D NPL SEZ6L2 KRT5 MMP7 PLIN1 CTSS PRKRA MANSC1 PALM ASPN ENPP2 IDUA AGRN SORD ANGPT2 GBP1 DKK4 CEBPA TP53

Column: mmc1.xlsx-ST8-Unnamed_753
Genes (30): NEDD9 RNASE4 LILRB4 AMOT ST6GAL1 PTN GLIPR1 GGT1 TLR4 VIT NAGK TNXB EDN1 SEMA3F GLOD4 CPB1 FUT8 SEMA4D C7 ANXA1 CPQ ANXA2 COL5A1 PTPRK KLK10 ANGPTL7 NXPH1 LMNB1 TNFRSF4 ANGPTL4

Column: mmc1.xlsx-ST8-Unnamed_754
Genes (30): XRCC4 CHI3L1 ITGAV PRSS53 A1BG SMOC2 GALNT7 ABCA2 CCND2 MST1 KLKB1 PGLYRP1 ASPN CTRB1 DDR1 REG3A USP28 VSIG10 TPK1 ECM1 SMNDC1 GIMAP7 CXCL10 INPP5D METAP2 C2CD2L HEPH CLEC7A TNFRSF10B MEGF9

Column: mmc1.xlsx-ST8-Unnamed_755
Genes (30): PCDH1 GFRA1 TNFRSF1B PTK7 CLEC11A NFATC3 BCAM SERPINA1 APOC1 DMD SIGLEC1 TP53 MAN1A2 IL17D FLT3LG ABL1 CTSH MUC13 LY96 CDH1 CES3 SERPINB6 CFH NEDD9 SERPINB9 ERI1 ADAMTSL2 LILRA5 SORT1 PLXNB3

Column: mmc1.xlsx-ST8-Unnamed_756
Genes (30): COLEC12 SERPINF2 KLK7 PKD2 PLXDC2 LRCH4 NOTCH1 SYT1 CCND2 ENTPD6 C8B IDUA SWAP70 DXO CDH5 QPCT ANGPTL2 ALDH5A1 IFT20 SORT1 NUDT16 IL32 IL33R VSIG10 NAGK SORD CD4 HNMT NUDT5 TCOF1

Column: mmc1.xlsx-ST8-Unnamed_757
Genes (30): PTGR1 TFRC ABL1 PRUNE2 CAPG SWAP70 RFC4 AMOTL2 ARL2BP SPINK1 GALNT10 GSR NFKBIE SPOCK1 CLEC11A HSPG2 TGFA ANGPT2 SEMA3G NBN PACS2 PRSS53 PDGFRA CRELD1 CD72 NFASC FCGR2A RELT PODXL ITPR1

Column: mmc1.xlsx-ST8-Unnamed_758
Genes (30): ADA PPCDC CLMP IGSF21 PODXL2 SNAP29 TPR TNXB FGFR4 ERN1 PODXL TNFSF14 ISLR2 CLEC14A GALNT2 L1CAM SDC1 GGH ATXN2L CD302 ANGPTL4 TP53I3 TCTN3 RP2 SERPINA1 C7 CHRDL2 FBP1 STC2 GNLY

Column: mmc1.xlsx-ST8-Unnamed_759
Genes (30): USP28 SORD ORM1 TEK DDR1 RASSF2 NAGK ACP6 POMC GRHPR TNFRSF14 AAMDC CLEC7A CEBPB SMAD1 DNMBP IL17D ADAMTS4 QSOX1 IL32 STK11 CD8A F10 AHNAK2 BAMBI DPP4 NACC1 ADAMTS15 CD99L2 TYRO3

Column: mmc1.xlsx-ST8-Unnamed_760
Genes (30): CPVL SPRR3 FGR PRSS53 LMNB1 CLSTN3 SGSH RCC1 PHYKPL SERPINA3 SORT1 SFRP1 SPOCK1 RNASE4 BCAM CD83 ECE1 ITPR1 NUDT5 ERI1 PAG1 COL6A3 CD14 KLF4 GORASP2 IL18R1 NIT2 IL3RA LCAT EPHA4

Column: mmc1.xlsx-ST8-Unnamed_761
Genes (30): C7 CYTL1 MEGF9 OSM C2 PKD2 SERPINA1 LDLR SPTLC1 METAP2 TACSTD2 LRCH4 LRRFIP1 SWAP70 DTYMK CAPG SIGLEC10 CFI DPP4 SCN4B ICAM2 STX4 VEGFC DDT SERPIND1 GIGYF2 TAX1BP1 LY6D ADAMTSL4 GCG

Column: mmc1.xlsx-ST8-Unnamed_762
Genes (29): CA4 NDUFA5 FAM20A TNFRSF11B WFDC1 ANGPTL3 SERPINB9 CD276 PCBD1 PLIN3 VAT1 WWP2 ATRN CD274 BCL2L11 TXNDC5 DSCAM ECHDC3 NOS3 SORD TINAGL1 SMAD2 PTN LETM1 PODXL CLEC7A HS1BP3 AMIGO2 SERPINE1

Column: mmc1.xlsx-ST8-Unnamed_763
Genes (29): DNMBP FOXJ3 CXCL10 CAMKK1 L1CAM CR1 SEMA6C MAN2B2 CDH5 APOM GDF15 SBSN OGFR CFP TNFSF14 PODXL2 SERPINF2 IGSF21 SERPINB6 ALCAM C7 DSC2 GPD1 MSRA ERI1 MANSC1 COMMD1 CEBPA ANG

Column: mmc1.xlsx-ST8-Unnamed_764
Genes (28): LSP1 ALDH5A1 CD8A DTYMK MAPK9 CLEC7A FLT3LG CRIM1 CTSC TP53 IL17D PINLYP KRT5 NECAP2 SFRP1 LRCH4 NXPH1 CLMP QSOX1 THY1 INHBB APOL1 TNFSF10 IL1R2 FCGR2A OSMR SEMA4C CD6

Column: mmc1.xlsx-ST8-Unnamed_765
Genes (29): ARSB THBD ERI1 CD5 ANXA2 GLB1 FGF6 CSF1 SERPINB6 RP2 TGFBR3 CD14 LEO1 CFI SMNDC1 MOCS2 PIBF1 GGT1 AMOTL2 ECM1 CLEC3B SCG2 GFER PTPRK PRSS8 XIAP ITGAL ITGBL1 SPRR3

Column: mmc1.xlsx-ST8-Unnamed_766
Genes (28): TNFRSF12A PGLYRP1 CCND2 LRIG3 NUDT5 KRT18 GFAP ACOX1 SIRPA SUGP1 PTGR1 PTPRF ACP6 VAT1 PTPRS DMD TXNDC5 ITGAV PRRT3 TLR1 PTPRC LRCH4 LMNB2 SNX15 CPQ DBN1 CD163 ADAM8

Column: mmc1.xlsx-ST8-Unnamed_767
Genes (28): APOC1 PAMR1 CAMKK1 ISM1 CDHR1 CPM ALDH5A1 PTK7 SART1 SLIT2 LMNB1 TNFRSF1B GORASP2 CLEC11A PCOLCE DNAJB14 TXNDC5 CD58 CYB5R2 LRIG3 RTBDN NRCAM TIMP4 CD200 TP53I3 SUSD1 FLT3LG DNMBP

Column: mmc1.xlsx-ST8-Unnamed_768
Genes (28): GALNT2 DNMBP IDO1 SCRG1 BCL2 IL15 IL33R PCDH1 TIMP2 GAS6 STX4 APOL1 DBN1 CTSO CAPG PBLD GALNT10 TK1 PTPRM FKBPL TNFRSF11A IDUA SRPK2 GBP1 METAP2 EPHB6 KLK7 ST6GAL1

Column: mmc1.xlsx-ST8-Unnamed_769
Genes (28): SUSD5 NIT2 COL5A1 SERPINB9 GNLY PTH1R RFC4 HAVCR2 VASP CD276 HSPB6 SOST RBP5 ENDOU KRT19 NACC1 NFKBIE PLIN3 CD83 RASSF2 LPCAT2 CD27 DTYMK PTGR1 IL32 NOTCH1 JAM2 SPARCL1

Column: mmc1.xlsx-ST8-Unnamed_770
Genes (28): COMMD1 LSP1 EFHD1 PAG1 LATS1 SCG3 RBP5 CTHRC1 YTHDF3 PODXL2 SGSH CDHR1 PLXDC2 ARSB TNR CCL8 ASAH1 TREM2 ANPEP TF CDH5 PROS1 RGMA LDLR DCTPP1 TNXB GRHPR MAP2

Column: mmc1.xlsx-ST8-Unnamed_771
Genes (28): QSOX1 SEMA3G HYAL1 FSTL1 SPINK1 TOP2B DGKA FCGR2A EPHB4 ACTA2 LMNB1 ASGR1 SIL1 ELN SERPINE1 SPTLC1 USP28 CPQ MAMDC4 DUSP13B CSF3 ASPSCR1 DTYMK VSNL1 PIK3IP1 CTSC REG1B ADA

Column: mmc1.xlsx-ST8-Unnamed_772
Genes (28): PHOSPHO1 IL18BP INPP1 ISLR2 DSCAM NID1 CD200 BCL2L11 GGCT METAP2 SPINK1 BCAM GLB1 CEBPB MSR1 EFNA4 TPR HSPA2 ENTPD5 APOL1 MASP1 CXCL10 AZI2 NPTXR RGMB CNTNAP2 GGT1 GPRC5C

Column: mmc1.xlsx-ST8-Unnamed_773
Genes (28): CD84 PBLD IL4R NEO1 PENK IL3RA ENDOU NUMB PEAR1 SUSD1 CNTN4 MSR1 LAMB1 LBR FCGR2B SPON2 ITGAV STC2 ARSB FLT3LG KLF4 PAG1 MANSC1 PTGES2 XG IGFBPL1 SERPINB9 PDGFRB

Column: mmc1.xlsx-ST8-Unnamed_774
Genes (28): TNFRSF10A LGALS8 SLAMF8 RP2 ITGB5 DPP10 TK1 CPQ DTX3 GSR CPPED1 MTUS1 PKD2 TNFSF10 TNFRSF13B STC2 SEZ6L TNFSF13B CD300C SH2D1A PLA2G15 LRIG3 IL31RA TRIAP1 MPO RALY NXPH1 IL33R

Column: mmc1.xlsx-ST8-Unnamed_775
Genes (28): CHGB LRRFIP1 LBP GLOD4 PTGR1 BAMBI UNC5D GMPR2 ACP6 SMNDC1 ADAM23 WFDC2 SEMA7A ICAM2 CXCL10 MARCO SUSD4 IFNLR1 CFC1 DBI IL10RB VTI1A CPA1 TXNRD1 CA12 CDH2 PALM PTPRN2

Column: mmc1.xlsx-ST8-Unnamed_776
Genes (28): CDHR1 SEL1L FLT1 PTN FLT3LG SCN4B CD93 IQGAP2 FMNL1 CBLN4 VEGFC ERBB3 SPP1 ASS1 PAFAH2 DDT LPCAT2 PRAP1 KRT18 FCGR2A GFER COL6A3 IL6R MAP2 CLSTN3 SEZ6 PEPD LETM1

Column: mmc1.xlsx-ST8-Unnamed_777
Genes (28): FGFR2 PGF IL17RA CSF3 CHI3L1 PRSS8 STC2 IL33R PTK7 PPL BTN3A2 CCDC80 IGF1R FABP5 SYTL4 KRT5 GPRC5C STX4 NRP2 SIL1 TNR THOP1 INPP1 BOC BCL2L11 KLRK1 SERPINB6 NOS3

Column: mmc1.xlsx-ST8-Unnamed_778
Genes (28): PEBP1 FAS SMAD5 ING1 APOA1 NFYA GGT5 CD200 LBR TNFRSF13B MATN2 AMIGO2 PTGR1 SNAP25 ISLR2 DGKA TDP1 ALDH5A1 IGSF21 DNM3 TNXB TGFBR1 FAM20A GDF15 SORCS2 ECM1 SEMA4C FGF3

Column: mmc1.xlsx-ST8-Unnamed_779
Genes (27): CHRDL1 BAMBI TFPI USP28 IL17D HGFAC NPL PAG1 SNX15 SEMA3F CES1 PSRC1 ACTN2 ENTPD5 AMOTL2 PTGES2 FABP3 SEMA6C LAP3 TXNRD1 SPINT2 COMMD1 IMMT CSF3 TGFBR3 GPR158 KLK11

Column: mmc1.xlsx-ST8-Unnamed_780
Genes (27): TRIAP1 CLSTN2 B3GNT7 PDGFRB COL15A1 CD72 SUSD2 WFDC2 DKK1 IL4R RP2 REG1B CNPY4 RAB10 EGFR LILRB4 OGN LEFTY2 CYB5R2 LYVE1 CTSC CBLN4 IL1R1 BCAM PTPRS ITGAL GIPC2

Column: mmc1.xlsx-ST8-Unnamed_781
Genes (28): RBKS PAK4 RALY RELT DMD PTPRF GBP1 TNFRSF1B IL1R2 ITGB5 CPA4 CGREF1 TIMP4 BECN1 NUDT5 DPP10 ISLR2 PKD2 GLIPR1 GNLY BTN3A2 LRP11 VTI1A SUSD1 LAYN EGFL7 GORASP2 IL6

Column: mmc1.xlsx-ST8-Unnamed_782
Genes (27): LMNB1 TIMP2 VWF BLOC1S3 LGMN SUSD4 CNTN3 IL22RA1 DGKA GALNT10 SART1 CC2D1A ICAM2 NUCB2 LRRC59 ADAM22 IQGAP2 GPRC5C ANGPT2 GALNT7 PAG1 THOP1 LUZP2 TNFRSF10B FGFR4 TNC CTSS

Column: mmc1.xlsx-ST8-Unnamed_783
Genes (28): SEZ6 APOA1 THBD METAP2 SEMA7A VAMP8 ACVRL1 ERN1 TNFRSF1B TP53I3 ITGB2 PLXNB3 SUSD5 ENTPD5 HRC BOC CDH1 CTSO DPP10 PODXL2 CCL13 CRIM1 EDN1 NCAM1 DNM3 CNDP1 FTCD KLRK1

Column: mmc1.xlsx-ST8-Unnamed_784
Genes (28): PDGFRB HAVCR2 LDLR CEACAM19 ICAM2 RAB44 SERPINB9 ERN1 SERPINI1 IGSF8 NPL RNASE4 VSIG4 SPP1 PTP4A3 SMOC2 IGSF21 ALDH1A1 MYBPC1 SNAP25 TPR BCL2 PRKAB1 VSTM2L CSF3R GPR158 QSOX1 CLIC5

Column: mmc1.xlsx-ST8-Unnamed_785
Genes (28): LRP1 DDR1 CNTN2 YOD1 CDH5 RASSF2 IL4R GBP1 BCL2L11 NFYA LILRB4 MAMDC4 TNFRSF19 IL17D CNTN4 CAMKK1 TNFRSF12A TGFBR1 SEZ6 PDIA4 ANPEP CSPG4 RALY CFH GPNMB HS3ST3B1 COMMD1 OCLN

Column: mmc1.xlsx-ST8-Unnamed_786
Genes (28): EPHA1 RNF149 ALDH1A1 ITGB5 SGSH APOL1 RARRES1 CD83 C2 NPTX1 NID1 THPO IL1R1 FOXJ3 ACRBP SERPINF2 MASP1 COL5A1 SUSD4 TGFB1 PTGDS CTSC PTPRF TLR4 PSRC1 FCGR2A LBR NUDT5

Column: mmc1.xlsx-ST8-Unnamed_787
Genes (28): CD109 RP2 NEO1 ATG16L1 KRT5 GPNMB SUSD2 CFC1 CAPG AMN CSF1 PCSK9 TNFRSF10B SNAPIN PRRT3 CD40 BCL2L11 VWF GSTA3 HYAL1 PEAR1 AHNAK2 PYDC1 CFI CPXM2 IL6 GALNT7 DXO

Column: mmc1.xlsx-ST8-Unnamed_788
Genes (27): SPP1 ACP6 MYL3 SFRP1 PLA2G15 LBR IL16 STX8 LGALS9 PAMR1 MAP2 PLIN3 DRC8 TNFRSF1B NT5E SUSD1 PLXDC2 SEMA6C NELL2 HS6ST1 DDHD2 SEMA4D IL18BP TNFSF10 SELP ART3 BECN1

Column: mmc1.xlsx-ST8-Unnamed_789
Genes (27): PODXL2 KLK6 LACTB2 SCLY BCHE GALNT10 LRRC59 ECM1 DPP4 DPEP2 GIMAP8 ADAM23 CALB1 IGF2R SEMA3G AREG CD274 FABP4 PYDC1 TRIAP1 NFYA MDK GORASP2 SIL1 TGFBR1 UPB1 PTPRN2

Column: mmc1.xlsx-ST8-Unnamed_790
Genes (27): F12 NCAM1 CD83 CPM GFAP ARL2BP VTI1A CR1 PSRC1 STX4 CILP REG1A IL1R1 FLT1 ENG SEMA6C JAM2 TPR NMNAT1 FKBP4 LEFTY2 F11 CDH15 SEL1L MVK QSOX1 IL6R

Column: mmc1.xlsx-ST8-Unnamed_791
Genes (27): SPRR3 TRIAP1 LIFR IL6 TXNRD1 PRSS8 LDLR AAMDC ATXN2L SAFB2 AKAP12 HRC LUZP2 INSR SCARA5 TP53I3 CD276 VSIG2 PRKAB1 NEO1 FGF3 NGF NRCAM LPCAT2 KLKB1 ACP5 GSTA1

Column: mmc1.xlsx-ST8-Unnamed_792
Genes (27): ENOX2 SPINT2 CCL20 VTI1A HAVCR1 PGLYRP2 KLRK1 CNTN4 BCL2 PROS1 CIAPIN1 TNFSF10 VAT1 ICAM1 COMMD1 DGKA PTP4A3 NELL2 GPNMB LILRA5 GPRC5C PRKRA EDA2R GPR37 F11R PTK7 HSDL2

Column: mmc1.xlsx-ST8-Unnamed_793
Genes (27): PTPRN2 POMC PPL ANXA1 CD6 NOTCH1 ECE1 OGFR SNAP25 BLOC1S3 ADM FABP3 CNTN2 SAA4 CTSC SUSD2 HS6ST1 CAMKK1 ENTPD5 DNM3 QDPR ERP44 EIF4EBP1 PCDH9 BOLA1 B3GNT7 NFKBIE

Column: mmc1.xlsx-ST8-Unnamed_794
Genes (27): VEGFC GPD1 CYB5R2 INPP5D BECN1 FAM3C TNXB NPTX1 RARRES1 EP300 ARSA GPR158 FCRL2 CTHRC1 RCC1 LUZP2 APOL1 GLB1 CALB1 EGFL7 LAMA4 KLK11 DCN ADAM8 RASSF2 CD274 OGN

Column: mmc1.xlsx-ST8-Unnamed_795
Genes (27): PRTN3 LGMN SOX9 PRKAB1 MAP2 FCGR2B KLRK1 ECHDC3 GBP1 SGSH BMPER CD302 PLIN1 AGT PCDH12 COL1A1 LAYN NEDD9 IL4R CR1 VNN2 PRRT3 ENG OGN LSP1 LAG3 PKD1

Column: mmc1.xlsx-ST8-Unnamed_796
Genes (27): CD109 SNAP25 SIL1 CGREF1 SPTLC1 FOXJ3 NOTCH2 PDGFRB CD300E COL5A1 VSIG10 ACTA2 PZP PTPRN2 F10 WWP2 HAVCR2 STX8 PKD2 PTRHD1 MERTK PENK HRC ITGB5 SUSD1 FOLR2 CNDP1

Column: mmc1.xlsx-ST8-Unnamed_797
Genes (27): SEL1L CD200 PI16 BID CYB5R2 CSF3R ABL1 ANPEP NOMO1 ASS1 PTP4A3 GALNT7 KRT5 MOG GIMAP8 MANSC1 ITGB2 RAB6A LCP1 COL6A3 NUCB2 MDK CCL20 TK1 ANGPT2 SEMA7A VASN

Column: mmc1.xlsx-ST8-Unnamed_798
Genes (27): LRIG3 PBLD DRC8 CPB1 HAVCR2 SIGLEC9 ADAMTS1 TFPI SERPINB8 S100A12 FTCD MVK VIT SNAPIN CSPG4 ECM1 SMNDC1 PLXDC2 VSIG4 FBP1 MFGE8 FKBP4 SPP1 GBP1 ADH1B EPHA1 DTX3

Column: mmc1.xlsx-ST8-Unnamed_799
Genes (27): NGF OCLN ADAM8 PALM COL5A1 LPCAT2 QDPR NAGK PTK7 SCRN1 VWA1 STX8 MTUS1 DMD MYBPC1 LETM1 CTRB1 IFNLR1 BMP6 ANPEP EGFR THPO ENAH CDNF REG1A TGFBR1 SEMA3G

Column: mmc1.xlsx-ST8-Unnamed_800
Genes (27): RARRES1 TPR GNPDA2 KLK8 PSRC1 VSIG2 IL1R1 BAG3 CD40 SMAD5 AP2B1 HIP1R COCH PRKRA TP53 TFRC CHAD IL1R2 PRSS53 HYAL1 GLA CHI3L1 IDUA TXNRD1 TNR ISM1 GALNT7

Column: mmc1.xlsx-ST8-Unnamed_801
Genes (27): HYAL1 CD58 DGKA PCDH1 IL6 PDGFC SERPINA1 ASAH1 CACNB3 ITGAL SCPEP1 PLXDC2 RNASET2 TNFRSF12A NT5E FBLN2 AAMDC ANXA1 ACE AGT DAG1 SEMA3F TP53I3 NFKBIE GIMAP8 SAFB2 RNF149

Column: mmc1.xlsx-ST8-Unnamed_802
Genes (27): IL18BP CD109 BCL2 SORD CLEC11A MVK CBLN4 KLK6 EPHB6 ERMAP BLOC1S3 A1BG SCLY NOTCH2 ILKAP ADAMTSL2 F11R PODXL2 CNTN4 SEMA3G GHR TNXB TCN2 ENTPD5 PCSK9 INPP5D GADD45GIP1

Column: mmc1.xlsx-ST8-Unnamed_803
Genes (27): RASSF2 USP28 NGF SCRG1 CILP GPRC5C ENG CTSO GALNT2 TPR ECE1 TF PDGFRB LRRC59 IL16 GFRA1 DAAM1 SPOCK1 QSOX1 ARSA CD300C KHK NEDD9 ART3 CLEC14A CSF1R F3

Column: mmc1.xlsx-ST8-Unnamed_804
Genes (27): RALY COL1A1 ITPR1 AAMDC HRC VSIG10 ADH1B COLEC12 CLU C7 CXADR TACSTD2 HAVCR2 SGSH DNM3 FBLN2 FGA ELN NDUFS6 NCAM1 GLOD4 EDA2R ITGA5 SSC5D PRKRA LIFR F2R

Column: mmc1.xlsx-ST8-Unnamed_805
Genes (27): SPTLC1 GPR158 FOLR2 ABL1 CHI3L1 CLEC7A ACP5 VWA1 IL3RA PECR ANXA1 CCL27 SUSD4 IGF2R PRKAB1 DTNB STC2 ADAMTS15 PTP4A3 PPL VEGFC RBP7 ECE1 HSDL2 C1QTNF1 PLA2G2A COL15A1

Column: mmc1.xlsx-ST8-Unnamed_806
Genes (27): GM2A QDPR REG1A ASS1 ALDH5A1 BAMBI F3 CXCL16 LCP1 IL18R1 BAG3 XCL1 CDH6 IGSF21 RNASEH2A ECHDC3 CLEC4M PCDH9 CD34 FBP1 F2R ERI1 DPT BAG4 IL4R PKD1 INPP5D

Column: mmc1.xlsx-ST8-Unnamed_807
Genes (27): DSCAM ITGB5 DCN VEGFC AMOTL2 CDA CGREF1 ZBP1 ICAM1 BOC FOXJ3 PARP1 TNFRSF11B ACYP1 CLSTN3 IL17D SCARA5 INSR NAGK LRCH4 AGT VSIG2 NCR3LG1 S100A11 CANT1 IL18BP HHEX

Column: mmc1.xlsx-ST8-Unnamed_808
Genes (27): ATOX1 TDO2 NTRK2 WFDC2 RELT STC1 MANSC1 VWF BCAT1 EDA2R NFYA DAG1 CCL20 SPON2 ECHDC3 CLSTN2 TXNDC5 SERPINB8 PILRB APOL1 ITGAL PRSS53 ZBTB17 ITGB2 MERTK PROS1 KRT5

Column: mmc1.xlsx-ST8-Unnamed_809
Genes (27): NXPH1 DBN1 FOXJ3 ENTPD2 CD109 PSRC1 DTNB SEMA7A TTR IMPACT SERPINA1 EFNA4 BNIP3L MPO NPPC PI16 SERPINA6 NEDD9 ADAM9 OSMR FLT4 NUDT5 DNMBP ECM1 BMP6 PRTN3 HEG1

Column: mmc1.xlsx-ST8-Unnamed_810
Genes (27): SPP1 CRLF1 VAMP5 SNAPIN F11R GNLY FLT1 DMD AMIGO2 DTX3 THBS2 ATP6AP2 SCG2 VSIG10 ERMAP PLIN1 MEGF9 KRT5 ART3 SORD GPC1 ADAMTS1 SMNDC1 SART1 LRRN1 LRPAP1 SUSD2

Column: mmc1.xlsx-ST8-Unnamed_811
Genes (27): TNFAIP2 PTK7 WNT9A NIT2 RNF149 GDF15 PALM MAP2 EDA2R CAPG ENAH HGF BECN1 ARSA CDNF TFRC ABL1 MDK LYVE1 ATRN LMNB1 STX8 LZTFL1 FABP5 ECM1 SPOCK1 KHK

Column: mmc1.xlsx-ST8-Unnamed_812
Genes (27): SH3BP1 LRRC59 FBP1 IL18 CHMP6 SERPINF2 CRIM1 HS6ST2 TP53I3 IDUA ITGB2 COL1A1 SIL1 C19orf12 TGFBR1 DMD PRSS27 PLIN3 PTPRC HEPH C7 IL16 ERBB3 TCN2 FAS METAP2 CCL8

Column: mmc1.xlsx-ST8-Unnamed_813
Genes (27): EGLN1 CD226 CSF1R BCL2 CLEC7A F12 TP53I3 NCAM1 KDR SSC5D NFKBIE HSPG2 NPL NAGK IL1R1 ADAMTSL2 PODXL2 ADH1B FOLR2 A1BG CD248 PKD1 TOR1AIP1 VSIG4 RBP7 SERPINB9 DTYMK

Column: mmc1.xlsx-ST8-Unnamed_814
Genes (27): LAIR1 GFRA1 CRLF1 TXNDC9 LCP1 ITGB2 BCL2 DDAH1 ITIH4 RASSF2 BAG4 ERI1 SPRR3 REG1A PRKAB1 MVK TNXB PRSS53 IL6 GFRA3 FUOM CLMP CXADR FABP4 LILRB4 FCGR2A NPTXR

Column: mmc1.xlsx-ST8-Unnamed_815
Genes (27): RASSF2 NELL2 CALB2 COLEC12 C1QTNF1 VSIG2 CFI GSN QPCT TNFRSF10B PSIP1 PRKRA SUGP1 AP3B1 USP28 CNTN2 SERPINB8 TPP1 LRG1 LRCH4 HHEX INPP1 F11 AXL RNF149 ARSB SGSH

Column: mmc1.xlsx-ST8-Unnamed_816
Genes (26): NADK PRTN3 GALNT10 CD34 CALB1 BCAM HBEGF IL16 INPP5D RP2 ACP5 BMP6 CD200 ACVRL1 NGRN SCARF2 DAG1 TNFAIP2 PLA2G2A EFHD1 NFASC CPQ TXNDC5 SERPINA1 SGSH SPTLC1

Column: mmc1.xlsx-ST8-Unnamed_817
Genes (26): FLT3LG ENG MB ACP6 IL16 CDH3 ERN1 GFRA2 SNCG RSPO3 SNAPIN GM2A PKD2 CLEC14A F11R PARP1 ERMAP EPHB4 LAMTOR5 SPTLC1 ORM1 SORD CST6 DSCAM BMP10 DNMBP

Column: mmc1.xlsx-ST8-Unnamed_818
Genes (25): FTCD TOMM20 DSCAM CHMP6 CTSL CD300A IL33R LMOD1 IDO1 MANSC1 STX8 CLEC7A TYRO3 GORASP2 ARSA HRC IGFBP3 DNER CDA SELPLG FABP4 PBLD PRKAR2A RNASE4 CAMKK1

Column: mmc1.xlsx-ST8-Unnamed_819
Genes (25): ERI1 COL1A1 DLL1 NOS1 MANSC1 MAP2 QDPR STX4 BCAT1 MTUS1 NXPH1 LEO1 LRPAP1 IL18 TSPYL1 CD83 GIMAP8 ACP5 TGFBI BST2 LETM1 ERP44 HEG1 STAT2 RBP7

Column: mmc1.xlsx-ST8-Unnamed_820
Genes (26): LAMA4 TPPP3 SMOC1 ADAMTS15 COL3A1 PTGR1 THBS2 MVK AGT ITGAM ASAH1 SMNDC1 MEGF9 ICAM1 FOLR2 CHI3L1 WDR46 APOA1 NXPH1 ABL1 GM2A LRCH4 VSNL1 S100P BAG4 NIT2

Column: mmc1.xlsx-ST8-Unnamed_821
Genes (25): WNT9A IL17D HHEX SUGP1 AOC3 BAIAP2 PTK7 PRKRA FBP1 CCL8 PLIN1 PGD IL18R1 SMNDC1 CFH CD109 CD274 SEZ6L2 CDHR1 ICAM1 GRPEL1 FUOM TNFRSF10A CBLN4 DNMBP

Column: mmc1.xlsx-ST8-Unnamed_822
Genes (26): ZBTB17 IDUA ERP44 HS6ST2 CASC3 PRSS53 VASN LRPAP1 CD300E DTYMK LCP1 CLEC4A GAS2 NEO1 CD276 DUSP13B NADK MDK GDNF PTK7 ANXA1 CSF3 ITGAL LY6D MARCO YAP1

Column: mmc1.xlsx-ST8-Unnamed_823
Genes (25): CD86 TNFSF10 NPTXR TADA3 SART1 CLEC1A CTSC CDNF DKK1 GLA ABCA2 NIT2 CD200 INPP5D GPRC5C FGFBP3 NFKBIE CD248 PSIP1 SERPINB8 CFD FAP TNFAIP2 IDUA ADH1B

Column: mmc1.xlsx-ST8-Unnamed_824
Genes (24): MB ITGB7 CX3CL1 CST6 PLAUR SERPINF2 TNXB GLB1 NEDD9 ARSB PAG1 ITGB5 BMP6 SERPINA1 PTPRN2 TRIM24 TNFRSF6B CDH3 NTRK2 GLA DDAH1 CCL27 HEPH CAPG

Column: mmc1.xlsx-ST8-Unnamed_825
Genes (23): USP28 ANG AXL PLIN3 CWC15 SUSD1 DPP10 ADAM8 REG1A DNER CPQ SORD SLITRK2 HSPG2 EGFLAM RNASET2 SCPEP1 CHRDL1 GGH PBLD VSIG10 NPTXR SEMA7A

Column: mmc1.xlsx-ST8-Unnamed_826
Genes (24): TCN1 ITIH4 WFDC1 SELPLG CDON PODXL2 FLT3LG DNAJB1 SORCS2 IFNGR2 IL18 VSIG2 BCAM ABL1 TK1 PDCD1 ADAMTSL2 THBS4 SPP1 SCARF2 ICAM2 ERMAP RTN4R CLMP

Column: mmc1.xlsx-ST8-Unnamed_827
Genes (24): WDR46 IL33R LTBP2 QSOX1 HGF CLEC7A CPA4 SERPINA5 NFASC CES1 FKBP4 SEZ6 ADAMTS4 IGFBP3 DYNLT3 PKD2 ADAMTS15 DAG1 QPCT VMO1 CHMP6 OGN NAGK APOH

Column: mmc1.xlsx-ST8-Unnamed_828
Genes (24): CD58 ANGPT2 GCHFR CAMKK1 EHBP1 FGA BCL2L11 PRSS53 IL1R1 LGALS3BP MOCS2 PTPRC GPRC5C ARSB CTSS BST2 LPCAT2 NXPH3 FUOM IL18R1 ENTPD2 LEO1 HHEX EPHA4

Column: mmc1.xlsx-ST8-Unnamed_829
Genes (24): PRCP CPQ HCLS1 CHCHD6 ITGA2 F11R LBR APOL1 SERPINA1 ENPP2 ZBTB17 CD22 ITGAM SEMA7A EDN1 NOTCH2 ROBO2 FTCD IL6 DGKA IGSF21 PRUNE2 TNFRSF11B PTGR1

Column: mmc1.xlsx-ST8-Unnamed_830
Genes (25): TXNDC5 FLT3LG SORD SEZ6L2 DHPS NUCB2 KDR IL17D AIF1 COL1A1 MAP2 FAP GIMAP7 CHI3L1 NELL2 CTSL SEMA6C EPHA2 CA4 ENTPD5 CDHR1 NTRK2 NADK SYAP1 PXN

Column: mmc1.xlsx-ST8-Unnamed_831
Genes (25): DNMBP MB TGFBI NTRK2 LAIR1 ROR1 LY96 TIPE2 SIL1 SPOCK1 GDNF COL3A1 ANG TNFAIP2 FOLR2 TNFRSF21 TGFBR1 PAG1 NUDT5 SPINK5 TRIAP1 MPRIP HAVCR2 IL17D RALY

Column: mmc1.xlsx-ST8-Unnamed_832
Genes (24): SLITRK2 DNER C7 SUSD4 ANPEP C2CD2L IL18R1 SIGLEC7 REG1B INHBB NIT2 ABCA2 BAIAP2 SNRPB2 SART1 EFHD1 NUDT5 PTGR1 VTI1A RTN4R CES1 F12 LCP1 BLOC1S3

Column: mmc1.xlsx-ST8-Unnamed_833
Genes (25): ITGBL1 DPP10 LUZP2 WDR46 CLEC4A TNFRSF6B SPINK5 PDGFRA IGSF3 TNFRSF11B VWA1 SART1 CLEC7A NBN CD200 DTYMK S100A11 BOC CD4 LILRB2 CAPG NACC1 PTPRC CHCHD6 CDCP1

Column: mmc1.xlsx-ST8-Unnamed_834
Genes (25): SERPINB8 HYAL1 HRC FGFBP3 LAIR1 TEK ERI1 CELSR2 FUOM CD300A TXNRD1 GGH MYBPC1 NTRK2 CAPG KLRK1 CHCHD6 PAG1 CD163 ICAM2 GCHFR BLOC1S3 PLIN3 ITGB7 PNLIPRP1

Column: mmc1.xlsx-ST8-Unnamed_835
Genes (25): LRCH4 CD22 CXCL13 SEZ6 IL18BP PODXL2 SNAP25 GPRC5C PTPRM PLIN3 NFYA THBS4 CX3CL1 C1RL SMAD1 DLL1 ANG PHYKPL KDR NPTXR HRC ROBO1 ITGA2 BMP6 MME

Column: mmc1.xlsx-ST8-Unnamed_836
Genes (25): ICAM2 PRELP FSTL1 QSOX1 SCPEP1 ADAMTS4 ALDH1A1 ITGB6 SDC4 SERPINA3 PSRC1 SIGLEC9 TXNDC5 FAM171B BRSK2 FBLN2 SUOX LAIR1 NADK PTPRC NOS1 PODXL2 TNFRSF10A LRP1 DNM3

Column: mmc1.xlsx-ST8-Unnamed_837
Genes (25): QDPR SAFB2 WFDC1 DNMBP EFHD1 PXN NDUFA5 LBR BCL2L11 PTPRZ1 MB QSOX1 GBP1 CHCHD6 GPR158 TNFRSF19 VAT1 CPVL EPHA4 DTNB ERMAP RARRES1 ROBO1 MARCO HSPA2

Column: mmc1.xlsx-ST8-Unnamed_838
Genes (24): LTBP2 KHK COL3A1 PDZK1 ROBO2 COL5A1 PHOSPHO1 NIT2 JAM3 SEMA6C IL4R UBE2L6 GIGYF2 APOH SLITRK2 C2 AGT KLK6 CAMKK1 HSPB6 RARRES1 LBR RARRES2 CLEC1A

Column: mmc1.xlsx-ST8-Unnamed_839
Genes (24): AGT APBB1IP APOM CCDC80 SMAD2 IGSF3 EPHB4 PLAT CD55 CD109 DTYMK ARSB LILRB2 F3 ITGB5 CHMP6 VTI1A ROBO1 GALNT7 MAP2K1 KIAA0319 APOL1 PYDC1 BAIAP2

Column: mmc1.xlsx-ST8-Unnamed_840
Genes (24): GC FLT3LG PTPRK PLXNB3 VWF PLAUR TINAGL1 GCHFR TNFRSF11A RBP7 SUSD2 CLEC4A MAP2 PHOSPHO1 SEMA6C MAN2B2 MEGF10 ART3 SEZ6L ARSB CA4 INSR ENDOU CD300A

Column: mmc1.xlsx-ST8-Unnamed_841
Genes (25): IGFBP7 ROR1 IL33R ADH1B SCARF1 MPO LRP11 TRIAP1 PXN SMOC1 GIMAP7 SIL1 ACY3 HHEX ALCAM FGFBP3 CHGB CD300A MDK SNX15 SPP1 CPQ XIAP BECN1 EDA2R

Column: mmc1.xlsx-ST8-Unnamed_842
Genes (25): LY96 EPHB4 DLL1 F12 MARCO FAM171B MAP2 LRRC59 PLXDC2 TGFBR1 FCN1 AIF1L TNFSF13 CCL27 SUOX CDON COL3A1 CXCL10 FAS SYAP1 INHBB VTI1A APOC1 LEO1 CFB

Column: mmc1.xlsx-ST8-Unnamed_843
Genes (25): TTR CSF1 VSIG2 PRAP1 CD163 REG1A CYB5R2 MPRIP CD200 C3 RFC4 SYT1 SIL1 BAIAP2 SMOC1 LUZP2 EDN1 DNAJB14 FLT3LG IGSF3 NCAM1 IFNGR2 CES1 TNFAIP2 SEMA3G
